Paper: PMC3212893
Gene lists read by software from the paper's tables and supplementary files (Rummagene). Names were converted to human gene symbols, whatever the organism studied; row order is not kept.

Column: 1756-6614-4-15.nxml--Genes; 1756-6614-4-15.pdf-1-Genes
Caption: DNA was subsequently treated with sodium bisulfite to detect the methylation status of these **1**  Methylation-specific PCR (MSP) primers used in the present studyABCB1ABCB4ABCG2CYP1A1CYP1B1CYP24A1CYP27B1CYP39A1SLC1A2SLC19A3SLC26A2
Genes (11): ABCB1, ABCB4, ABCG2, CYP1A1, CYP1B1, CYP24A1, CYP27B1, CYP39A1, SLC19A3, SLC1A2, SLC26A2
